Paper: PMC11221532
Gene lists read by software from the paper's tables and supplementary files (Rummagene). Names were converted to human gene symbols, whatever the organism studied; row order is not kept.

Column: CB-005-D4CB00043A-s001.xlsx-Fig_4A_data-Identified_proteins_in_profile_plot_Fig_4A_6Yn-Pro_vs_DMSO_control
Genes (226): CCT8 MIF YWHAE NONO MCM3 TAGLN2 SLC1A5 PKM PCNA HNRNPA0 SLC25A3 PARP1 SFN MAD2L1 RPL12 SFPQ KIF21B NDUFB4 ANXA5 DUT AHCY EIF3K EIF3I TRIM28 EFTUD2 KPNB1 PRDX1 SERBP1 ACTG1 BCL11A TRAP1 IARS1 PHB1 ACLY SPTBN2 CS STIP1 CABP4 SCN1A CCT7 RPL35A GCC2 DSG1 HNRNPA2B1 EIF3H VCP PSMA5 CROCC TPI1 RAN GANAB RPL32 ZNF469 NPM1 ZNF215 RPS3A MYH9 RPS5 CCT5 FUBP1 GAPDH CALR RPS8 RPS23 TBCB CLIC1 RPL13A ENY2 PRDX2 ILF3 PGK1 SCG3 RUVBL1 RPL7 CLTC RPL30 MYOF CKMT1A XRCC6 NUCLEOLIN HNRNPH1 GDI2 FKBP1A TCOF1 VDAC1 TCHHL1 RUVBL2 HNRNPC KHSRP TOMM20 APRT HSPA5 RPL28 LMNB1 HNRNPL RAB1B HNRNPU RPL4 RPS11 DPYSL5 EIF4G1 MDH2 PSMB5 RSL1D1 PTBP1 RPL6 VDAC2 HSP90AB1 YWHAQ HNRNPA3 HSP90AA1 PSMA6 TIMM50 ARVCF ADRM1 EIF4A3 RPS20 RPS14 UBA2 TUFM DDX5 H4C1 RPL15 JUP GPI SLC25A5 TCP1 PEBP1 GSR SERPINH1 HNRNPK ACTB IRS4 UBR5 POLR2H PARK7 EEF2 RPL19 BOLA2 PSMC4 TMEM132D SRSF3 RPS2 RPL37 CMAS HSPA8 MDH1 H1-2 PHGDH MTHFD1 RPS9 VCL GSTO1 STAT3 KRT6B EEF1G YWHAZ RPL29 RPL3 RPL5 GOLPH3 LYPLAL1 UBA1 HSPD1 PRRT4 RPL34 PLAU RPL18A FASN ANGPTL6 ARHGAP20 RPL13 SYNE1 RPL23 RPL17 IMPDH2 H1-4 VIM KPRP CKB IGF2BP1 HNRNPM RPS28 RPL7A ALDOA LDHB APOC3 RPL22 LDHA TKT P4HB KPNA2 TMEM171 PDIA3 HNRNPF ARHGDIA DHX9 USP34 FSCN1 ATP5F1A PSMD11 RPS25 FLNA PA2G4 HMCN1 HSP90B1 MTPN TBCA RPS3 CCT3 H1-3 PAICS CPVL DDX17 ENPP4 RPS6 ABCC12 ADH5 ALDH18A1 RPL8 CCT4 TUBB4B PPIA RACK1 COPB2 DSP

Column: CB-005-D4CB00043A-s001.xlsx-Fig_4B_data-Identified_proteins_in_profile_plot_Fig_4B_6Yn-Pro_NRH_vs_DMSO_NRH_control
Genes (179): CPVL SGTB RNH1 EIF3I HSP90AB1 CPOX TPI1 DYNC1I2 HNRNPF RPL19 RPL36 MSN RPL32 INTU HSPA9 CCT4 EZR FSCN1 PSMB5 CLIC1 FKBP1A APEX1 EIF3G YWHAQ RPS20 HSPA5 IMMT ACLY RPL11 MAD2L1 BOLA2 DTYMK H4C1 EIF4A3 RBM39 ZNF215 HNRNPA2B1 NUCLEOLIN EEF2 SPTBN2 EIF3A RPL7 FLNA RAB1B NPM1 RPL22 ANXA5 PHB1 PTBP1 SPTBN4 HEXA HNRNPK H1-2 UBA1 CNN3 HNRNPA0 PFN1 HNRNPH1 HSP90B1 CFL2 DCD PPIA BCL11A TALDO1 CCT8 GPC3 RAB5C FASN RPS2 TBCB PGK1 TRIR RAN CSE1L PFDN2 DHX9 BLTP1 YWHAE TTK RAB21 KIF21B PRDX2 CCT5 HINT1 RAB37 KIN PDIA6 KIF1B DDB1 PPP6C HNRNPM TARDBP EIF4H SRSF1 HSP90AA1 APRT ERN2 CDKN2A ALDOA DSC1 RBM8A PARP1 VCP KPNB1 FAM3A ZBTB47 ANGPTL6 PCNA TRA2B LDHA CCT3 CCT2 FABP5 LAMTOR4 PFKL RUVBL2 PHGDH TOMM20 PLAU ZNF207 RPS14 PDIA3 RPS24 RPS28 SNRNP70 H1-4 PFKP NUDC CFL1 YWHAB HSPD1 GAPDH ATP5F1A RPL15 GDI2 CS PCBP2 NME2 PTGES3 UTS2 TARS1 HNRNPL PLG RPL8 RTN4 DSP RPL6 RPS6 HMCN1 H2BC26 MCM3 APOC3 HNRNPU ARHGDIA H1-3 CALR PA2G4 SERBP1 EIF2S1 RPL24 YWHAZ NASP HEXB DSTN NPEPPS HNRNPAB SYNE1 TBCA HMGN2 LBR RPL13A UBA2 RPS3A PKM PSMA2 HNRNPA1 DPYSL5 YWHAH TXNDC5

Column: CB-005-D4CB00043A-s001.xlsx-Fig_4C_data-Identified_proteins_in_profile_plot_Fig_4C_6Yn-Pro_H2O2_vs_DMSO_H2O2_control
Genes (342): RPL27 RPL3 MYH9 MAD2L1 PCSK2 YWHAQ EIF3K SRI CCT2 RPL6 PSMC6 IGF2BP1 VIM RPS11 PFDN5 MCM9 MAT2A STIP1 RPS20 SLC25A10 TIMM50 EIF3I RPS15A G3BP1 PSAT1 AHSA1 RPL38 PKM PLD3 TALDO1 RPL13A TBCB ABHD11 RPL23 ETFB PCCA RPL29 PFDN2 UQCRC2 NPM1 HNRNPF ATP5PB VARS1 HNRNPM GMPS TCHHL1 RPS16 MTHFD1 PGLS CBR1 ECI1 EIF4H ENPP4 SLC25A6 ALDOA FUBP1 PFN1 PTBP1 CALR RPL8 EIF3L EEF1B2 CTSZ H2BC26 SERPINH1 RPL5 UBE2M RPL18A PA2G4 RBM39 TMPO CTSC PARK7 SLC25A3 HNRNPD PDGFRA FSCN1 AHCY ERH RPS8 HNRNPC PFKM CCT8 HINT1 PTGES3 TUFM DDX5 RCC2 RPS6 PFKL CCT7 DPP3 RPS23 ALDOC KPNB1 HMCN1 GLOD4 RALGAPA1 NASP CCT6A RPS24 RPSA RPL7A ANXA11 HSPD1 PPA1 DCXR AIP PRDX3 CNN3 SDHB PRDX4 EIF4G1 LDHA SPTBN2 PSMA3 CCT5 HSD17B10 BCL11A PSMA2 DDX17 U2AF1 DDX39B CSDE1 YWHAZ H4C1 YWHAG H1-10 P4HB PRDX1 HNRNPK NUCLEOLIN EIF3F RPL14 RPS21 ANGPTL6 PSMA5 ZNF215 H3-3A RBM14 RPL27A CS SLC25A11 HSP90B1 RAB7A EIF4A3 SFPQ FASN RPL34 FLNA H1-0 GAPDH SERBP1 RPL17 PSMD11 UBA1 LDHB RPL22 PSMC2 DDX46 ELOC PCBP1 RPS5 VDAC1 CTSA ITPR1 ATP5F1A RPS12 RAB1A PARP1 CCT3 HNRNPH1 DUT PCNA EEF1D VDAC2 PHGDH FKBP1A DDAH1 TBCA CLTC RPL30 RPL35A ZBTB47 GSTO1 ENO1 ANXA5 RPL9 KPNA2 PRMT1 ZNF624 RPL28 AIFM1 KPRP SNRNP70 DARS1 HNRNPU NONO DDX1 TUBB VCP RPS2 SHMT2 RPS28 HSPA8 PSMB1 NMT1 RPL37A SRSF3 ALDH9A1 APOC3 EEF1G UCHL1 CLNS1A RPL13 RPS17 H1-4 ATP5PO RPL19 CDC42 TCP1 DCD RPL7 RPL24 DPYSL5 PFKP CLIC1 PDIA6 MDH1 HSP90AB1 PSMB5 TARDBP HSPA9 PRDX5 ACAT2 TXNDC5 CNP EXOSC3 GPI RAB5C UBE2V1 PPIB TRIP6 PPP2R1A DSP PPIA RPL32 ATIC RNF225 RPL37 ACLY TAGLN2 RPL18 CSTB CPVL DSC1 RPL11 ADRM1 RPL10A RPL36A RPL15 RPS25 FKBP4 HSPA5 TRIM28 PABPC1 RPL21 SSB HNRNPL DSTN COPS8 YWHAB ENY2 RPA1 MIF RTCB NDUFA5 HNRNPA0 PGK1 YWHAE PSMA6 KHSRP RUVBL1 RPS29 GNAI3 TPI1 PIN4 TRAP1 RPS3 CANX RALY H1-3 PDIA3 TKT RUVBL2 MAPRE1 GART PRDX2 GANAB PLAU RANGAP1 HNRNPA2B1 EIF2S1 POLR2H PSMC3 CFL1 SRSF2 RPL12 PGD HNRNPA3 RPL4 MDH2 LZIC EEF2 MATR3 OAT DHX9 HSP90AA1 ERP29 DENND4B UTS2 ARHGDIA CKAP4 RACK1 RAN H1-2 RPS3A ACACA CENPH SFN CCT4 SF3B2 RPS9 CKB STX7 ILF3 S100A9 ATP5PD ACTG1 S100A8 RPS14 XRCC5

Column: CB-005-D4CB00043A-s001.xlsx-Fig_4D_data-Identified_proteins_in_profile_plot_Fig_4D_6Yn-Pro_H2O2_NRH_vs_DMSO_H2O2_NRH_control
Genes (288): TALDO1 GLOD4 CSDE1 HNRNPM EEF1G EIF2S1 PPIB SFPQ PGK1 ERH MDH1 HNRNPU DCD RPS3A DDX17 FASN HSPD1 RPL37 DDX39B RPSA EEF2 KPNA2 RPL24 RPL37A SRSF3 HNRNPK TCHHL1 TBCA PFN1 ACACA HNRNPL ILF3 PRMT1 CCT7 MAPRE1 FKBP1A HNRNPA2B1 GMPS DDX46 PRDX2 PA2G4 ENO1 PRDX4 PKM TIMM50 CDKN2A UBE2M YWHAQ CCT4 NONO ANXA5 RPL6 UBE2V1 PFDN2 UTS2 CPVL UCHL1 DSC1 RPL35A PHGDH RPL3 CLIC1 RPS8 HSPA5 PGD YWHAE ANGPTL6 PCBP1 DSTN PFKL ZNF215 RPL7 MACF1 SPTBN2 MAD2L1 CFL1 RPL7A RPS25 RPL5 H1-0 RPS14 G3BP1 MIF HNRNPH1 RACK1 RTCB DHX9 RPL34 CTSC SHMT2 MATR3 ECHS1 EIF4H OAT LDHA H1-4 EEF1D NUCLEOLIN MTHFD1 APRT RPL12 NPM1 HMCN1 RPL28 LCE3D FKBP3 SLC25A3 YWHAZ RPL14 POF1B RPL21 RALGAPA1 PSMB5 PSAT1 UBA1 RAB5C PLD3 PDIA3 RPS29 ELOC CSTB YWHAH COPS8 TRAP1 PLAU DUT EIF3H CBR1 DCXR RPL23 TPI1 VIM CS PSMA5 H1-10 EIF4G1 KPRP VCP CCT3 C1QBP H4C1 TUBA1C CCT8 APOC3 MCM9 PRDX1 HNRNPF PHB1 RPS17 RPL18 GSTO1 VARS1 LDHB H1-2 TRIM28 ACAT2 TBCB RPL36A PPIA HINT1 CCT5 PTBP1 RPL13A LGALS7 RPS24 NASP SLC25A11 RPS16 PARK7 SSB MDH2 ADGRG6 MT-CO2 HSP90B1 HNRNPD EIF3I HSP90AB1 RPL8 ENY2 SNRPD2 H1-3 GPI TUBB RPS20 RAN GANAB ABHD11 TCOF1 CCT6A RPL11 ATP5F1A ENPP4 CKB HNRNPA0 KHSRP TARDBP HSPA8 HSD17B10 DSP TGM3 S100A8 S100A9 RPS2 RPL4 RPS5 ARCN1 DPP3 HSPA9 VDAC2 RPL9 CDC42 DENND4B DSG1 ERP29 RANGAP1 RPS9 RUVBL2 CTSZ IMPDH2 TKT RUVBL1 PSMC3 RPL15 HNRNPA3 PARP1 PABPC1 RPS28 LYZ SERBP1 ALDOA RPL13 NAXE RPS23 NSDHL AHCY SERPINH1 RPL38 PCSK2 SFN DDX5 RPS11 POLR2H PCCA SLC25A6 PCNA ATP5PD DPYSL5 FLNA H2BC26 LZIC TAGLN2 FUBP1 GAPDH RPL22 PIN4 RPL32 PPP2R1A NMT1 EIF4A3 PFKP HNRNPC FKBP4 TCP1 RPL19 PSMA6 CALR TMPO RPS3 RPL18A JUP ZBTB47 RAB7A ATP5PO CTSA RPL29 H3-3A KPNB1 RPS6 HSP90AA1 SF3B2 CLTC PPA1 RPL30 BCL11A PTGES3 TUFM PSMC6 DDB1

Column: CB-005-D4CB00043A-s001.xlsx-Fig_4E_data-Identified_proteins_in_at_least_2_of_3_biological_replicates_in_volcano_plot_Fig_4E_6Yn-Pro_H2O2_NRH_vs_DMSO_H2O2_NRH_control; CB-005-D4CB00043A-s001.xlsx-Fig_4F_data-Identified_proteins_in_at_least_2_of_3_biological_replicates_in_volcano_plot_Fig_4F_6Yn-Pro_H2O2_NRH_vs_6Yn-Pro_H2O2_NRH_Olaparib; CB-005-D4CB00043A-s001.xlsx-Fig_4G_data-Identified_proteins_in_at_least_2_of_3_biological_replicates_in_volcano_plot_Fig_4G_6Yn-Pro_H2O2_NRH_Olaparib_vs_DMSO_H2O2_NRH_Olaparib
Genes (288): ANXA5 PSMA5 CCT5 TUBB3 PRMT1 RACK1 SRRM1 TXN RPL35A RPL13A HNRNPM HSPD1 CDC42 PFN1 SERPINH1 PCCA FKBP4 SDHB STX7 BCL11A ACACA PPIB RAN APRT KPNA2 LDHB H1-3 CKB ZNF624 SNX3 PGD BOLA2 PCSK2 RSL1D1 RPL15 HSPA9 RPLP1 LPCAT1 NME1 DUT PA2G4 RPL30 HNRNPL HNRNPK ARHGDIA TCOF1 RPS17 RPL18 ATP5PO RPS25 ENO1 RPL7 RPL6 UCHL1 NDUFA7 VDAC2 AHCY CTSC ETFA SERBP1 RPL35 HINT2 CCT3 H3-3A CLIC4 ATP5PD ATP1A1 KPNB1 RPS9 SNRPE PRDX1 YWHAE PFDN2 SEC22B PRDX3 RPL34 CTSA PLS3 EIF4A3 PREP MDH1 H1-4 PHB1 RPL27A PARK7 GAPDH CBX3 RPL23 DSTN RPS3 RPL13 RPS2 PSMA7 NUDC CLTC DSP RPL4 PRDX2 YWHAB EEF2 MTAP ACTN4 RPS8 PFKP CLIC1 CCT8 RPS16 HSPA4 RPL11 PTGES3 RNPEP CCT4 ACTG1 RPS6 MIF SLC25A3 VASP H1-10 PSAT1 HSP90AB1 RPL7A EPPK1 NONO H4C1 RPL8 RPL29 H2BC26 ZYX RPS28 RPL23A MYH9 ERH NIP7 RPL17 HMGN2 RPL18A TKT HNRNPDL RPL24 EIF3K SSB MAPRE1 GPI HINT1 ALDOA HMCN1 PARP1 XRCC5 KPRP CTSB VCP PSMC3 RPL10A PCBP1 PIN4 ELAC2 CYB5R1 HNRNPH1 PCNA EIF3I PPIA EIF4G1 MDH2 CAP1 PHPT1 VDAC1 SLC25A5 AKR1B1 LRRC59 HK1 VIM CCT7 RPL28 GANAB GOT2 PNPLA4 SFPQ RAC1 H1-2 PTBP1 ZBTB47 RCC2 H1-0 PFKL KHSRP RPS5 CALR TPP1 PDIA6 MAN2B1 RPL21 MYL6 PDIA3 BCAP31 TPI1 STIP1 ACP2 RTN4 RAB5C AASDHPPT ATP5F1A SH3BGRL3 EIF4H HEXB ACTB RPL14 DHX9 TRIR SCP2 P4HB RPS12 RPS3A SUMO2 RPL3 HSPA8 EEF1G NCEH1 NPM1 MATR3 PGK1 DDX39B HNRNPD ADRM1 FKBP1A UBE2V2 HSP90B1 FKBP3 HSPA5 HNRNPA0 RPL37 PKM GSTP1 PLD3 PSMA1 RPS23 RPL22 TALDO1 CCT2 SFN PAIP2 LDHA RPS10 GSTO1 XRCC6 RPS15A CBLL2 ACTR2 TUFM NDUFB8 ACAT2 TRIM28 PSMB5 RBM4 HNRNPA2B1 ESD RPS11 EIF4B JUP PPME1 RPL12 DNAJA1 KPLCE NUCLEOLIN NPEPPS MACROH2A1 RALGAPA1 TAGLN2 CCT6A RPS14 CSRP2 G3BP1 NAMPT CTSD UFD1 YWHAG LSM4 HNRNPU UBA1 HSP90AA1 EIF3H AARS2 HNRNPF ZNF215 FLNA RBMX YWHAZ GART CFL1

Column: CB-005-D4CB00043A-s001.xlsx-Sign_enr_Fig_4E-Significantly_enriched_proteins_in_volcano_plot_Fig_4E_6Yn-Pro_H2O2_NRH_vs_DMSO_H2O2_NRH_control; CB-005-D4CB00043A-s003.pdf-9-Protein
Genes (23): CCT6A PFKP NCEH1 PLD3 TPP1 PPME1 TALDO1 HMGB1 RPLP1 RALGAPA1 CTSB CTSA SLC25A3 PREP MIF GSTO1 PDIA6 HEXB PARP1 CTSD RBMX ACP2 PDIA3

Column: CB-005-D4CB00043A-s001.xlsx-Sign_enr_Fig_4G-Significantly_enriched_proteins_in_volcano_plot_Fig_4G_6Yn-Pro_H2O2_NRH_Olaparib_vs_DMSO_H2O2_NRH_Olaparib_control; CB-005-D4CB00043A-s003.pdf-11-Protein
Genes (14): HSPA5 HINT1 PLD3 HEXB PPME1 PREP HMGB1 PDIA6 ACP2 CYB5R1 PDIA3 CTSA PFKP SLC25A3

Column: CB-005-D4CB00043A-s001.xlsx-Sign_enr_Fig_4H-Significantly_enriched_proteins_in_volcano_plot_Fig_4H_6Yn-Pro_H2O2_NRH_NMNAT1_overexpression_vs_DMSO_H2O2_NRH_NMNAT1_overexpression_control; CB-005-D4CB00043A-s003.pdf-12-Protein
Genes (12): CTSB ACP2 CSE1L CPVL NMNAT1 APMAP MYL6 PREP ACTR2 PARP1 PDIA3 MIF

Column: CB-005-D4CB00043A-s003.pdf-13-Protein
Genes (21): ANXA2 LRRC59 DDX5 EIF4A1 HMGB1 PDIA3 MIF HNRNPH1 RPL29 HNRNPD H1-2 RPL22 PGAM1 PPIB HSPA9 PARP1 H1-4 PA2G4 SYNCRIP MAPRE1 HNRNPA1

Column: CB-005-D4CB00043A-s003.pdf-14-Protein
Genes (12): APEX1 ILF2 CDKN2A CSE1L TOMM20 SRSF7 MYL6 RCC2 SMARCA5 SUPT5H RRS1 PRPF40A

Column: CB-005-D4CB00043A-s003.pdf-15-Protein
Genes (16): HSPA9 ANXA2 PARP1 PDIA3 LRRC59 HNRNPH1 HNRNPD MAPRE1 PPIB SYNCRIP H1-2 MIF RPL29 DDX5 RPL22 PA2G4
